Paper: PMC9245671
Gene lists read by software from the paper's tables and supplementary files (Rummagene). Names were converted to human gene symbols, whatever the organism studied; row order is not kept.

Column: pnas.202204289.pdf-0-LYZ
Genes (11): CD14, CD1C, CD27, CD8A, GZMB, GZMK, HBA1, KLRF1, LILRA4, MZB1, PPBP

Column: pnas.2204289119.sd03.csv--Unnamed_0
Genes (1558): ABHD14B, ABI3, ABRACL, ACAP2, ACO2, ACOT13, ACTB, ACTN1, ACTR2, ACTR3, ADA2, ADAP2, ADAR, ADCY7, ADD1, ADGRE1, ADRB2, AGGF1, AGO3, AHNAK, AIF1, AIM2, AK2, AKAP11, AKAP13, AKAP9, AKR1A1, AKR1B1, ALDH1A1, ALDH2, ALDOA, ALKBH5, ALOX5, ALOX5AP, AMD1, ANAPC16, ANKDD1A, ANKFY1, ANKRD22, AP1S2, APAF1, APBB1IP, APEH, APEX1, API5, APOBEC3A, APOBEC3G, APOL2, APOL3, APOL6, APRT, ARCN1, AREG, ARHGAP1, ARHGAP17, ARHGAP24, ARHGAP30, ARHGAP9, ARHGDIB, ARHGEF10L, ARHGEF40, ARHGEF6, ARID1A, ARID3A, ARID5B, ARL11, ARL2, ARLN, ARNT, ARPC1A, ARPC1B, ARSD, ASAH1, ASCL2, ASXL2, ATF2, ATF3, ATF4, ATG3, ATG4C, ATG7, ATM, ATP10D, ATP11A, ATP2B1, ATP5F1A, ATP5F1E, ATP5MC1, ATP5MC3, ATP5MG, ATP5MK, ATP5PF, ATP5PO, ATP6V0E1, ATP6V1A, ATP6V1B2, ATP6V1C1, ATP6V1D, ATRX, ATXN2, AVPI1, AZI2, B2M, B3GALNT2, B3GALT4, BACH1, BANF1, BAZ1A, BBC3, BBIP1, BBX, BCL3, BET1, BHLHE40, BICD2, BID, BIN2, BKGD, BLOC1S3, BMP2K, BMPR2, BNIP2, BOD1, BOLA1, BPTF, BRD3, BRI3, BRK1, BSDC1, BST1, BST2, BTF3, BTF3L4, BTG1, BTG2, BTN3A1, BTN3A2, C11orf21, C11orf68, C12orf57, C14orf119, C16orf54, C19orf25, C1GALT1, C1orf162, C2CD2L, C6orf120, C6orf47, C9orf72, CA2, CAB39, CABIN1, CACNA2D3, CACUL1, CACYBP, CALHM2, CALHM6, CALM2, CALR, CAMTA1, CAP1, CAPG, CAPN1, CARD16, CARD19, CARD6, CARS2, CASP1, CASP4, CASP8AP2, CAT, CAVIN3, CBR1, CBR4, CCDC127, CCDC167, CCDC66, CCDC88B, CCL3, CCL3L3, CCND2, CCNL1, CCR1, CCR2, CCT2, CCT3, CCT5, CCT6A, CD14, CD180, CD19, CD1D, CD244, CD27, CD33, CD36, CD37, CD3D, CD44, CD48, CD52, CD63, CD74, CD84, CD93, CDA, CDC26, CDC42EP2, CDC42EP3, CDC42SE1, CDC5L, CDK2AP2, CDK4, CDKN1A, CDKN2D, CEBPA, CEBPD, CEBPE, CELA1, CELF1, CENPW, CEP104, CEP350, CEP63, CERK, CERS2, CES1, CETN3, CFAP20, CFD, CFL1, CFLAR, CFP, CGAS, CGGBP1, CHCHD1, CHCHD2, CHMP1B, CHMP4A, CHMP5, CHMP7, CHN2, CHORDC1, CHST15, CHTF8, CHTOP, CIAO2A, CIAO2B, CIRBP, CISD1, CISD2, CISD3, CITED2, CKAP5, CKS2, CLCN3, CLEC4E, CLEC5A, CLEC7A, CLK1, CLNS1A, CMTM3, CMTR2, CNDP2, CNPY2, CNPY3, COA3, COA4, COA5, COA6, COMMD3, COMMD6, COPB2, COPS5, COPS9, COPZ1, COQ7, COX14, COX17, COX20, COX7A2, COX7B, COX7C, COX8A, COXFA4, CPED1, CPM, CPOX, CPPED1, CREB1, CREM, CRIPT, CRK, CRLS1, CRYZ, CSF3R, CSTA, CSTB, CSTF2T, CTBP2, CTCF, CTDNEP1, CTDSP2, CTDSPL, CTNNBIP1, CTSH, CTSS, CX3CR1, CXCL16, CXCL8, CXCR4, CYB5A, CYBA, CYBB, CYBRD1, CYP1B1, CYP27A1, CYSLTR1, DAD1, DAPP1, DAXX, DBI, DBT, DCAF12, DCAF7, DCAF8, DDIT4, DDX23, DDX3X, DDX3Y, DDX42, DEF6, DEMA1, DENND10, DENND2D, DESI1, DGCR6L, DGKZ, DGUOK, DHRS4, DHRS4L2, DHRS7, DIAPH1, DLEU7, DNAJA1, DNAJB2, DNAJC1, DNAJC10, DNAJC19, DOCK8, DOK1, DOK2, DPH3, DPM2, DPY30, DPYSL2, DR1, DRC8, DTX3L, DTYMK, DUSP1, DUSP18, DUSP22, DUSP23, DUSP5, DUSP6, DYNLL1, DYNLRB1, DYNLT1, DYSF, EAF2, EBAG9, EBPL, ECE2, EDEM3, EEA1, EEF1A1, EEF1B2, EFR3A, EGLN2, EGR1, EGR2, EHMT2, EIF1, EIF1AX, EIF1AY, EIF2S1, EIF3D, EIF3F, EIF3H, EIF3K, EIF3L, EIF4E, EIF4E2, EIF4EBP1, EIF4EBP2, ELMOD3, EMP1, EMP3, ENGASE, ENO1, ENY2, EPB41, EPM2AIP1, EPRS1, EPSTI1, ERBIN, ERMN, ESF1, EXOC1, EXOG, EXOSC3, FADD, FAM111A, FAM120A, FAM177A1, FAM217B, FAM43A, FAM78A, FARSA, FBP1, FCAR, FCER1G, FCER2, FCGR1A, FCN1, FES, FGD2, FGD3, FGL2, FKBP15, FKBP2, FKBP4, FLI1, FLYWCH2, FOS, FOSB, FPGT, FRA10AC1, FRAT1, FRAT2, FSAF1, FTL, FUCA2, FUT7, FXYD5, FYB1, FYN, FYRD1, G0S2, G3BP1, GABARAPL2, GAPT, GAPVD1, GAS6, GAS7, GATD3, GBA1, GBP1, GBP3, GBP5, GCA, GCH1, GCNT2, GEMIN6, GFOD2, GIMAP1, GIMAP4, GIMAP6, GIMAP7, GIMAP8, GLIPR1, GLIPR2, GLRX, GLRX2, GLRX5, GMCL1, GMFG, GMPR2, GNG5, GNLY, GNPAT, GNPDA1, GOLM1, GOPC, GPAT3, GPATCH11, GPATCH2L, GPBAR1, GPN3, GPR183, GPR35, GPX1, GRWD1, GTF2H5, GTF2I, GZMB, H2AZ1, H2AZ2, H4C3, HAL, HBA1, HBA2, HBG2, HCAR3, HCK, HCST, HDAC5, HDAC7, HEBP1, HECTD3, HERC4, HEXIM1, HIF1A, HIGD2A, HIKESHI, HINT3, HIPK3, HK2, HLA-A, HLA-B, HLA-C, HLA-DMA, HLA-DQA1, HLA-DQA2, HLA-DQB1, HLA-DRA, HLA-DRB1, HLA-DRB5, HM13, HMGB1, HMGN1, HMGN3, HMOX1, HNMT, HNRNPA0, HNRNPAB, HNRNPDL, HNRNPF, HNRNPUL2, HOMEZ, HOOK2, HPF1, HPS5, HSBP1, HSD17B12, HSD17B4, HSD17B7, HSP90AA1, HSPA1A, HSPA5, HSPA8, HSPB1, HSPD1, HSPE1, HSPH1, HTATIP2, HVCN1, IARS1, ICAM3, ICAM4, ID1, ID2, IDH1, IER2, IFI16, IFI30, IFI35, IFIH1, IFIT1, IFIT2, IFIT3, IFITM1, IFITM2, IFNAR2, IFNG, IFNGR1, IFNGR2, IFRD1, IFT20, IGBP1, IGLL5, IGSF6, IKBIP, IKZF1, IL10RB, IL16, IL17RA, IL1B, IL21R, IL27RA, IL6R, IL6ST, IMP3, IMPA2, ING4, INO80C, INPP5D, INSIG1, INTS13, INTS3, INTS4, INTS6, IPCEF1, IPO7, IRAG1, IRF1, IRF2, IRF5, IRF7, ISCU, ISG20L2, ITGAX, ITGB1BP1, ITGB2, ITM2B, ITPRIPL2, ITSN2, IWS1, JAK2, JAML, JTB, JUN, JUNB, KBTBD7, KCNAB2, KCNE3, KCNJ2, KCNK6, KCTD12, KGD4, KHDRBS1, KIAA0319L, KIAA0513, KIAA0930, KIDINS220, KLF2, KLF3, KLF4, KLF6, KLF9, KLHDC8B, KLHL18, KLHL6, KLHL9, KMO, KNOP1, KPNA2, KPNB1, KRCC1, KRT10, KSR1, LAGE3, LAMTOR1, LAMTOR2, LAMTOR5, LAPTM4A, LARP4, LARP4B, LAT2, LDHB, LFNG, LGALS12, LGALS2, LIAT1, LILRA5, LIMK1, LIMS1, LIPA, LMAN2, LMO2, LMO4, LPAR1, LPIN2, LRCH3, LRRC59, LRRK2, LSM10, LSM2, LSM3, LSM4, LSM5, LSM6, LSM8, LST1, LTA4H, LTB, LTB4R, LTN1, LUC7L3, LUZP1, LY86, LYL1, LYN, LYRM2, LYRM7, LYSET, LYSMD2, LYST, LYZ, MAEA, MAFB, MAN1A2, MANF, MAP1LC3B, MAP2K6, MAP3K11, MAP3K4, MAP3K7CL, MAP3K8, MAPK14, MARK3, MAT2A, MAVS, MAX, MBD1, MBD2, MBP, MCEMP1, MCL1, MCMBP, MCRS1, MCTS1, MDM4, ME2, MED19, MED28, MEGF9, METRNL, METTL21A, METTL3, MFSD1, MGAT2, MGAT4A, MGLL, MIA3, MIB1, MICAL2, MICOS10, MID1IP1, MIDN, MIEN1, MIF, MKKS, MLH3, MLKL, MLXIP, MNDA, MOB1A, MOB3A, MOSMO, MOSPD2, MPC2, MPEG1, MPHOSPH8, MPHOSPH9, MPLKIP, MR1, MRFAP1L1, MRPL14, MRPL18, MRPL20, MRPL27, MRPL32, MRPL33, MRPL34, MRPL36, MRPL45, MRPL51, MRPL52, MRPS14, MRPS16, MRPS18A, MRPS18B, MRPS18C, MRPS25, MRPS26, MRPS31, MRPS33, MRPS6, MRTFA, MS4A7, MSL3, MSLN, MSN, MSR1, MSRB1, MSRB2, MT-CO1, MT-CO2, MT-CO3, MT-ND2, MT-ND3, MT-ND4L, MT-ND6, MT2A, MTCH2, MTF1, MTHFS, MTIF3, MTMR10, MTMR11, MTMR4, MTRES1, MX1, MX2, MXD1, MYCL, MYD88, MYLIP, N4BP2L2, NAB2, NABP1, NACA, NADK, NAGK, NAMPT, NAP1L4, NAPRT, NBDY, NBEAL1, NBEAL2, NBR1, NCAPD2, NCF1, NCF2, NCKAP1L, NCOA7, NCOR1, NCOR2, NDE1, NDUFA12, NDUFAB1, NDUFAF1, NDUFAF3, NDUFAF4, NDUFB2, NDUFB3, NDUFB5, NDUFB6, NDUFC1, NDUFC2, NDUFS4, NDUFS6, NDUFS7, NECAP2, NEU1, NEXN, NFAM1, NFE2, NFE2L1, NFKB1, NFKBID, NFKBIZ, NGLY1, NHSL2, NICOL1, NIN, NINJ1, NIPBL, NKG7, NLN, NLRC4, NMI, NOD2, NOL8, NOLC1, NOP10, NOP9, NOSIP, NOTCH1, NPC1, NPC2, NPLOC4, NR4A2, NRBF2, NRDC, NSD1, NSFL1C, NSMCE3, NT5C3B, NT5DC4, NUDCD2, NUDT5, NUP214, NUP62, NXPE3, OAS1, OAS2, OAS3, OAZ1, OCEL1, OGFOD1, OGFRL1, OLIG1, ORAI3, OSBPL8, OSCAR, OST4, OXA1L, P2RY13, PABIR1, PABPC1, PAGR1, PAK1, PANK2, PAQR8, PARK7, PARP1, PARP10, PARP12, PARP14, PARP9, PBRM1, PCF11, PCIF1, PCMT1, PCYT1A, PDCD6, PDCD7, PDCL3, PDE4D, PDK4, PDXK, PER1, PEX13, PEX6, PFDN2, PFDN6, PFKFB3, PFN1, PGM2, PHACTR1, PHF14, PHF20L1, PHF5A, PHF6, PHPT1, PHYKPL, PIGBOS1, PIGF, PIGM, PIGV, PIH1D1, PIK3AP1, PIK3CD, PIK3IP1, PIM1, PIM3, PIP4P2, PLAAT3, PLAAT4, PLBD1, PLPBP, PLPP6, PLSCR1, PLXNC1, PMAIP1, PMVK, PNPLA8, PNRC1, PNRC2, POFUT4, POGZ, POLD4, POLE4, POLR1D, POLR2I, POLR2J3, POLR2L, POLR3D, POLR3K, POP5, POU2F2, PPARA, PPCS, PPDPF, PPFIA1, PPID, PPP1R10, PPP1R11, PPP1R12A, PPP1R15A, PPP1R15B, PPP1R18, PPP1R3E, PPP1R9B, PPP2R5A, PPP3CA, PPP4R3B, PREB, PRKAR1A, PRKCD, PRKDC, PRKX, PRMT7, PRMT9, PROK2, PRR11, PRRG4, PSEN1, PSENEN, PSMA5, PSMB2, PSMB5, PSMB8, PSMB9, PSMC2, PSMC4, PSME3, PTEN, PTGER4, PTMA, PTP4A2, PTPN18, PTPRC, PTPRO, PTRHD1, PTTG1IP, PUDP, PURA, PYGL, PYURF, QPCT, QSER1, RAB10, RAB11FIP1, RAB24, RAB27A, RAB29, RAB32, RAB3D, RAB5B, RAB5IF, RAB6A, RAB8A, RABGAP1L, RABIF, RABL6, RAC1, RAC2, RACK1, RAD50, RAE1, RAF1, RALB, RAMAC, RAN, RAP2B, RASA4, RASSF2, RASSF3, RBBP5, RBIS, RBM14, RBM23, RBM27, RBM28, RBM3, RBM6, RBMS1, RBP7, RBX1, RCBTB2, RCN2, RCSD1, REEP5, REL, REPIN1, RETN, REXO2, REXO4, RFK, RGL2, RGS10, RGS14, RGS18, RGS19, RGS2, RGS3, RHOB, RIDA, RIGI, RIN1, RIOK3, RIOX2, RIPOR2, RMI1, RNASE1, RNASE6, RNASEH2B, RNASEH2C, RNASEL, RNF125, RNF130, RNF144B, RNF145, RNF167, RNF170, RNF20, RNF213, RNF24, RNF34, RNF41, RNF44, RNF7, RNPC3, ROCK1, ROCK2, RPA2, RPAIN, RPL10, RPL10A, RPL12, RPL14, RPL18, RPL19, RPL21, RPL26, RPL26L1, RPL27A, RPL28, RPL30, RPL31, RPL35, RPL36, RPL36A, RPL37, RPL37A, RPL38, RPL39, RPL4, RPL6, RPL7, RPL7A, RPL7L1, RPL9, RPLP1, RPLP2, RPN1, RPP25L, RPS10, RPS11, RPS12, RPS13, RPS14, RPS15, RPS15A, RPS16, RPS17, RPS18, RPS19, RPS2, RPS20, RPS21, RPS23, RPS26, RPS27, RPS27A, RPS27L, RPS29, RPS3A, RPS4X, RPS4Y1, RPS6KA1, RPSA, RRP12, RSF1, RSRP1, RTL8A, RUFY1, RWDD1, S100A11, S100A4, S1PR3, S1PR4, SAC3D1, SACM1L, SAFB, SAMD4A, SAMD9, SAMD9L, SAMHD1, SAMSN1, SAP18, SAT1, SAXO6, SAYSD1, SCAI, SCARB2, SCIMP, SCLT1, SCO2, SCYL2, SDAD1, SDF2, SDF2L1, SDR42E2, SEC11C, SEC22B, SEC23B, SEC61B, SECTM1, SELL, SEMA4D, SERBP1, SERF2, SERINC2, SERP1, SERPINA1, SERPING1, SERTAD3, SF3A3, SF3B6, SGK1, SH2D2A, SH3BGRL3, SHISA5, SHOC2, SHPRH, SIAH2, SIKE1, SIRAL2, SIRPA, SIRPB1, SIT1, SKA2, SKAP2, SKIC3, SLC15A2, SLC1A5, SLC24A4, SLC25A37, SLC25A5, SLC25A6, SLC26A2, SLC2A3, SLC31A2, SLC35B3, SLC35E2B, SLC39A4, SLC39A9, SLC40A1, SLC46A1, SLC4A2, SLC67A1, SLC7A5, SLC7A7, SLF2, SLFN11, SLFN12, SLFN5, SMARCD3, SMCO4, SMDT1, SMG5, SMIM12, SMIM14, SMIM15, SMIM20, SMIM26, SMIM30, SMUG1, SMYD4, SNAP29, SNAPIN, SNF8, SNRPD1, SNRPD3, SNRPE, SNRPG, SNRPN, SNX1, SNX10, SNX19, SNX27, SOS1, SOWAHD, SP1, SP110, SPCS2, SPG11, SPI1, SPINT2, SPN, SPOCK2, SPOP, SPRING1, SQOR, SRGN, SRM, SRP14, SRPRA, SRSF1, SRSF11, SRSF7, SRSF9, SS18L2, SSBP1, SSNA1, SSR3, ST3GAL6, STAT2, STAT6, STIP1, STK17B, STK38, STUB1, STX3, STX7, STXBP2, SULT1B1, SUPT20H, SUSD6, SVBP, SVIL, SYK, SYNRG, SYT17, TACC1, TADA3, TAF12, TAF15, TAF5, TAF7, TAF9, TAGAP, TALDO1, TAMALIN, TAOK1, TAP1, TARDBP, TARS1, TASL, TASOR, TBC1D1, TBC1D10C, TBCA, TBPL1, TCEANC2, TCTN3, TEFM, TERF1, TFCP2, TFEC, TGFBI, TGFBR1, TGFBR2, TGIF2, TGOLN2, THAP1, THAP11, THAP2, THAP5, THOC6, THYN1, TIAM1, TIMM13, TIMM21, TIMM8B, TIMMDC1, TIMP1, TINF2, TIPE2, TIPRL, TJAP1, TLE3, TLNRD1, TLR4, TLR7, TLR8, TM7SF3, TMA7, TMBIM6, TMEM101, TMEM106A, TMEM107, TMEM134, TMEM141, TMEM150B, TMEM154, TMEM165, TMEM167A, TMEM176A, TMEM176B, TMEM18, TMEM183A, TMEM186, TMEM191B, TMEM219, TMEM242, TMEM250, TMEM258, TMEM33, TMEM50A, TMEM60, TMEM91, TMOD2, TMOD3, TMSB10, TMSB4X, TMT1A, TNFAIP2, TNFRSF12A, TNFRSF14, TNFRSF1A, TNFSF10, TNFSF12, TNFSF14, TNRC18, TNRC6B, TNS3, TOB2, TOR1AIP1, TPM3, TPR, TPRKB, TRAF3IP3, TRAM2, TRANK1, TRAPPC3, TRAPPC4, TRAPPC6B, TRIB1, TRIM14, TRIM21, TRIM22, TRIM27, TRIM4, TRIM44, TRIM56, TRIM69, TRIOBP, TRIR, TRMT112, TRMT13, TRMT1L, TRPM4, TSPYL1, TSR3, TTC32, TTC5, TTC9C, TTPAL, TUBA1A, TUG1, TUSC2, TXN, TXNDC17, TXNL4A, TYMP, TZMP1, UBA1, UBA52, UBAC2, UBALD2, UBC, UBE2D1, UBE2D2, UBE2D3, UBE2L6, UBE2Q1, UBE3C, UBL5, UBN1, UBR4, UCHL3, UFD1, UGP2, UNC45A, UPK3BL1, UPP1, UQCR10, UQCRB, UQCRH, USO1, USP10, USP16, USP22, USP37, UTP11, UTS2, UTY, VAMP2, VAPA, VASP, VAV1, VBP1, VCF1, VCL, VDAC3, VIM, VMA21, VPS33A, VPS35, VPS4B, VPS53, VPS72, VSIR, VTA1, WASHC3, WASHC4, WBP1L, WDFY2, WIPF1, WIPF2, WNK1, WRNIP1, WSB1, XAF1, XPO1, XRCC5, YBEY, YBX3, YWHAG, YWHAH, ZBED11, ZBTB43, ZC3H13, ZCCHC9, ZCRB1, ZDHHC7, ZEB2, ZFAND2A, ZFP36, ZFP36L1, ZFP36L2, ZKSCAN1, ZMAT3, ZMYM4, ZNF106, ZNF146, ZNF148, ZNF185, ZNF217, ZNF32, ZNF322, ZNF33A, ZNF33B, ZNF350, ZNF37A, ZNF397, ZNF514, ZNF518A, ZNF576, ZNF638, ZNF641, ZNF652, ZNF703, ZNF706, ZNF710, ZNF740, ZNF75A, ZNF770, ZNF785, ZNG1A, ZNG1E, ZNHIT3

Column: pnas.2204289119.sd04.csv--gene
Genes (616): ABI3, ABRACL, ACAA1, ACP2, ACTB, ACTG1, ACTR3, ADA, ADAP2, ADAR, ADGRE1, ADGRE2, ADGRE5, ADISSP, AIF1, ALDH2, ALOX5AP, ANXA1, ANXA2, AP2A1, APEX1, APLP2, APOBEC3A, APOBEC3C, APOBEC3G, APOL3, APOL6, ARHGDIB, ARL4C, ARL6IP4, ARPC2, ARPC4, ARRB1, ASAH1, ATG3, ATP1B3, ATP5F1A, ATP5F1B, ATP5F1E, ATP5ME, ATP5MJ, B2M, B4GALT1, BACH1, BATF3, BCL2A1, BID, BIN2, BLVRA, BRI3, BST2, BTF3, BTK, C11orf21, C16orf54, C1QA, C1QB, C1QBP, C1QC, C1orf162, C1orf56, C3AR1, C5AR1, C9orf78, CACNA2D3, CALHM2, CALHM6, CALM2, CALR, CAMK1, CAPZA1, CAPZB, CASP1, CCDC12, CCDC88A, CCNL1, CCR1, CCT3, CD14, CD1C, CD1D, CD300A, CD300C, CD300LF, CD36, CD37, CD47, CD48, CD52, CD63, CD68, CD74, CD79B, CD93, CD99, CDA, CDC42, CDC42SE1, CDH23, CDK2AP1, CDK2AP2, CDKN1C, CEBPA, CEBPB, CES1, CFD, CFL1, CHCHD10, CHLSN, CHP1, CIRBP, CKB, CKLF, CKS1B, CLEC10A, CLEC2B, CLEC4E, CMPK2, CNDP2, CNIH4, CORO1A, CORO1B, COTL1, COX5A, COXFA4, CPVL, CRIP1, CSF1R, CSF2RA, CSF3R, CSK, CST3, CSTA, CSTB, CTNNB1, CTSC, CTSD, CTSL, CTSZ, CUX1, CX3CR1, CXCL16, CXCR4, CYBA, CYBB, CYCS, CYP1B1, CYTIP, DAZAP2, DBI, DDAH2, DDIT4, DDX60L, DECR1, DEDD2, DEK, DNASE2, DNPH1, DOK2, DRAP1, DSTN, DTX3L, DUSP1, DUSP6, DYNLT1, EEF1A1, EEF1B2, EEF1G, EEF2, EIF2AK2, EIF2S3, EIF3D, EIF3E, EIF3F, EIF3L, EIF4A2, EIF5A, EIF5AL1, ELOB, EML4, EMP3, ENHO, ENO1, EPSTI1, EVL, F13A1, FABP5, FAM110A, FAM162A, FAM32A, FAM89B, FBL, FBP1, FCER1A, FCER1G, FCGR1A, FCGR2A, FCGR2B, FCGR3A, FGD2, FGR, FKBP1A, FOLR3, FOS, FPR1, FTH1, FTL, FYB1, GADD45B, GAPDH, GBP1, GBP2, GBP4, GBP5, GCA, GCH1, GDI2, GNG2, GNG5, GPBAR1, GPR183, GRK6, GSN, GSTK1, GUK1, H2AZ1, HAGH, HCK, HERC5, HERPUD1, HES4, HINT1, HLA-A, HLA-C, HLA-DMA, HLA-DMB, HLA-DPA1, HLA-DPB1, HLA-DQA1, HLA-DQA2, HLA-DQB1, HLA-DRA, HLA-DRB1, HLA-DRB5, HLA-E, HLA-F, HMGA1, HMGB2, HMGN1, HMGN2, HMOX1, HNRNPA1, HNRNPDL, HNRNPH1, HSP90AA1, HSP90AB1, HSPA8, HSPB1, HSPE1, ICAM2, ID2, IDH2, IER2, IER5, IFI16, IFI30, IFI35, IFI44, IFI44L, IFI6, IFIT1, IFIT2, IFIT3, IFITM1, IFITM2, IFITM3, IGFBP7, IGSF6, IKZF1, IL13RA1, IL1RN, INSIG1, IRF7, ISG15, ISG20, ISOC2, ITGAL, ITGAM, ITGB7, JPT1, JUN, JUNB, JUND, KCNK6, KLF2, KLF3, KLF6, LAIR1, LAMTOR4, LAP3, LCP2, LDHA, LDHB, LGALS2, LGALS3BP, LGALS9, LILRA1, LILRA5, LILRB1, LILRB2, LILRB4, LIMD2, LIPA, LMNA, LRRC25, LRRC75A, LRRK2, LSP1, LST1, LTB, LY6E, LYL1, LYN, LYST, LYZ, M6PR, MAFB, MAP3K8, MAP4K1, MAPKAPK3, MARCKS, MARCKSL1, MARCO, MCL1, MDM4, METTL9, MGST1, MMP24OS, MNDA, MPC1, MS4A4A, MS4A7, MSN, MSR1, MT-ND4L, MT2A, MTHFD2, MTPN, MTSS1, MVP, MX1, MX2, MYD88, MYL12B, MYL6, MYO1G, MZT2A, NAAA, NACA, NAMPT, NAP1L1, NAPA, NCF1, NDRG2, NDUFA12, NDUFB1, NEURL1, NFKBIZ, NICOL1, NINJ1, NKG7, NKTR, NMI, NOP53, NPC2, NPM1, NR4A1, NRG1, NRROS, NT5C3A, NUP214, OAS1, OAS2, OAS3, OASL, OAZ2, OSTC, P2RX1, PABPC4, PAG1, PARP14, PARP9, PCGF5, PEBP1, PECAM1, PFN1, PGD, PGK1, PHB2, PHF19, PHKG1, PID1, PIK3AP1, PILRA, PKM, PKN1, PLAAT4, PLAC8, PLBD1, PLD4, PLEKHO1, PLP2, PLSCR1, PMVK, POLD4, POLE4, POLR2L, POU2F2, PPA1, PPDPF, PPIA, PPIB, PPP1CA, PPP1CB, PRCP, PRDX1, PRELID1, PSAP, PSMA4, PSMB10, PSMB8, PSMB9, PSME1, PSME2, PTCH2, PTGES3, PTMS, PTP4A2, PTPN6, QPCT, RAB10, RAB24, RAB7A, RAB8A, RABGAP1L, RAC2, RACK1, RAP1B, RARA, RASGRP2, RASSF3, RASSF5, RBP7, RETN, RGS19, RGS2, RHOA, RHOB, RHOC, RHOF, RHOG, RNASE2, RNASE6, RNASET2, RNF213, RNH1, RPL10A, RPL14, RPL15, RPL19, RPL23A, RPL27A, RPL3, RPL31, RPL37A, RPL4, RPL5, RPL6, RPL7A, RPL8, RPLP0, RPS10, RPS11, RPS17, RPS18, RPS19, RPS2, RPS23, RPS3, RPS3A, RPS4X, RPS4Y1, RPS5, RPS6, RPS7, RPS8, RPSA, RRAS, RSAD2, S100A10, S100A11, S100A12, S100A4, S100A6, S100A8, S100A9, S1PR4, SAMD4A, SAMD9, SAMD9L, SAT1, SCIMP, SCO2, SECTM1, SELL, SERPINA1, SERPINB1, SET, SH3BGRL, SIDT2, SIGLEC10, SIGLEC14, SLAMF7, SLC25A3, SLC25A5, SLC25A6, SLC2A3, SLC2A6, SLC31A2, SLC44A2, SLC7A7, SMCHD1, SNRPB, SNX18, SOD1, SOD2, SP100, SP110, SPI1, SPINT2, SPN, SRSF2, SRSF6, SSB, SSR3, STAT1, STAT2, STK10, STXBP2, SUMF2, SYNGR2, SYTL1, TADA3, TAGLN2, TALDO1, TAP1, TBC1D10C, TBCB, TBXAS1, TCF7L2, TCIRG1, TESC, THEMIS2, TIMP1, TMC6, TMEM109, TMEM123, TMEM134, TNFRSF14, TNFRSF1B, TNFSF10, TNFSF13B, TPI1, TPM3, TPMT, TPPP3, TRA2A, TRIM22, TSC22D3, TSPAN14, TUBA1A, TUBA1B, TUBB, TUFM, TXN, TYMP, UBB, UBE2L6, UCP2, UNC119, UNC93B1, UPK3A, UQCR11, USP15, UTRN, VAMP5, VASP, VCAN, VIM, VNN2, VSIR, WARS1, WASF2, WDR1, WDR74, WTAP, XAF1, YBX1, YWHAE, YWHAH, ZBTB7A, ZFAND5, ZFP36L1, ZFP36L2, ZNF703, ZNF706
